Paper: PMC3114792
Gene lists read by software from the paper's tables and supplementary files (Rummagene). Names were converted to human gene symbols, whatever the organism studied; row order is not kept.

Column: 1471-2407-11-158.nxml--Chemokine_or_cytokine
Caption: lines under normoxic and hypoxic conditions are shown in Figure 3 (supplemented by Table **2**)  Release of substances by the tumor cell linesRANTESMCP-1MIGMIP-1alphaMIP-1betaIL-8IP-10IL-1alphaIL-1betaIL-2IL-4IL-5IL-6IFN-alphaIFN-gammaTNF-alphaNGFG-CSF
Genes (11): CCL2 CXCL10 CXCL9 IL4 IL5 IL6 CCL5 NGF IFNG IL2 TNF
